Source: Rummagene, which extracts columns of genes from supplementary tables. Genes are given as human symbols even where the study used another organism, and not in the table's order.

Genes (20): ACTA2, CCN2, COL1A1, COL3A1, DCN, FN1, GAPDH, LOX, MMP1, MMP13, MMP2, MMP27, MMP7, MMP9, P4HA1, TGFB1, TGFB2, TGFB3, TIMP2, TIMP3
Column: mmc2.doc-0-Gene_name
Caption: Supplementary Table 1

Paper: PMC7936165
